Paper: PMC13487194 (part 6 of 6)
Source: Rummagene, which extracts columns of genes from supplementary tables. Genes are given as human symbols even where the study used another organism, and not in the table's order.

Column: 41467_2026_75364_MOESM12_ESM.xlsx-aNAV-Unnamed_8
Genes (619): PCYT1A, MEF2A, ZFAT, BMP3, MED14, RFX2, RPA1, MSN, RABGEF1, ATP11C, CAMKMT, GPR179, BCAR3, ARL5A, PRDM2, RANBP2, SERPINB6, CFAP54, ABCC1, VWA5B1, ATP1A1, POPDC2, IFT57, OPA1, ABCC8, KLHL11, SH3RF1, URI1, RTN4R, LGI4, ATP6V1G3, CD80, NRDC, ZNF532, IL12RB2, EHMT1, IL2RB, UBAC2, ESR1, MAP4K3, TCF3, STARD3NL, PDS5A, EGFR, ACADM, ZFAND6, MYL4, DLG2, CD164, WNT16, PPP3CC, TNKS, CPED1, ANKRD12, ZNF695, CEP290, PXDNL, IFT54, RRBP1, CXCR5, LAMP1, ASAP1, STEAP4, WDR93, TFEC, CRTAP, CADM3, MAPKAPK5, IFIH1, CREBRF, TENT5C, NCOR2, CREB5, TBC1D19, ERI1, PLA1A, IHO1, SLC44A2, ADGRB2, TET2, OTULIN, SRCAP, ABTB2, SIPA1L1, RAB31, SAMD4B, KDM4C, CAMTA1, SORL1, RPS6KA5, ITSN2, BHLHE40, SPACA6, ARHGAP17, PIP5K1B, SCAPER, ZNF365, ZNF395, USP7, LRRK1, PIK3R6, TMEM178B, ERAP2, SYT17, PLEKHD1, BBS12, EZH1, UBE2K, GLE1, RNF216, SMPDL3A, BARD1, ADGRD1, LPP, YARS1, ANKRD16, LAMA2, ARMC2, INPP5F, SREBF2, ATXN1, MIIP, ATP8B1, WARS1, ARHGAP18, KLK1, CTCFL, DTNB, CEP104, UBIAD1, ACAD10, MAPT, SETBP1, CORO7-PAM16, TGM2, GCNT2, PACSIN2, SP140, CLIP4, EIF4E, MPZL1, CSF2, UBE2E1, ANGPT4, ZCCHC7, MCM9, RAPGEF1, PRKCH, TSPAN3, GGA2, CLEC6A, OMD, PARM1, MAGEF1, PDHA1, NXPE3, ST8SIA4, SEZ6L, GDI2, VMP1, TRANK1, UVRAG, TMEM232, JAZF1, NFAM1, SLC30A10, XYLT1, MBNL1, SKAP1, DNAH17, ZNF185, FGD4, TMCC3, RYR1, GDA, CD226, SLC24A1, CIBAR2, SPNS2, GLDC, BTBD9, FMN1, RELB, LZTFL1, MSH6, COTL1, ZNF331, P2RY8, H3-5, SRRM1, RTP5, GPD2, FYB1, XXYLT1, GTF2IRD1, EDN1, C5AR1, TBKBP1, SMOC2, SLC35D4, SLC10A2, PPP3R1, STARD13, SEL1L3, HCAR1, TTC38, FPR1, FRYL, CXCR3, ICA1, CLEC16A, ARL4D, SLC23A2, DDAH1, KBTBD8, ITGAL, MEAF6, BMPR1A, PTPN1, DNM3, C3orf80, ZFP64, USP34, PCDH8, CENPVL3, AIM2, BCL7A, STK3, AGK, IGSF9B, PDCD1LG2, QTMAN, TNFRSF1B, WNT7B, ADPRHL1, FCRL2, FBXO34, ALCAM, WWOX, ARHGEF3, MPV17L2, RUNX1, FGR, CPM, ATAD2B, SLC39A8, KLK2, MYRFL, LIMS1, CPOX, DTNBP1, CCDC88C, TGOLN2, SNRNP40, PIP5K1C, HEXIM2, NIPA1, BOC, KLHL29, TMEM184B, IL10RA, RAB11FIP3, BPNT1, CHAF1A, SRPK2, FAM3C, RAD51B, VGLL4, KLK15, CCDC12, MAP2K5, XPO5, CELSR2, ZDHHC4, ATF2, NEO1, POU6F1, TMEM108, CFLAR, LYPD6B, EDARADD, SEPHS2, DGKG, TMEM154, NAB1, NLRP4, RABGAP1L, BACH1, TRAK1, MAP4K4, PEBP4, HMCN2, NFATC2, PRTFDC1, KIF5C, ATL2, SUSD5, CD70, NTNG1, TESK2, RAC2, CACNA1A, KLHL5, PHF2, GNG7, HS3ST1, TRIB3, OSBPL2, OSBPL3, HDAC8, FOXN3, ZDHHC14, ERGIC1, RNF212, ZBTB32, WDSUB1, CLIP1, SNTG1, MACROD2, VPS13C, SLC26A9, VAV2, SRGAP2C, PUS10, SLC4A8, GALNTL6, ARHGAP21, FCHSD2, KLF12, TASOR, PADI2, MTMR12, NRXN2, SLC25A29, HIVEP1, SGCD, DENND3, ARID5B, ELOA, CLNS1A, CHRNA1, LRFN5, HMBOX1, PLCG2, CDK14, EP400, MYO5A, SLC38A1, ANKH, GDPD5, ANO6, EPB41L2, YWHAZ, TOX2, LRCH3, DUSP19, ANK2, SPMIP3, CCL17, TGM3, SH3GL1, CACNB2, GTSF1L, SMAP2, ARL14EP, FAM81A, BCAT1, SPON2, CHST11, KCNK10, PPP1R3G, IL6, FBXO10, ADRB2, DOCK10, ARHGAP23, PEX3, ANK3, TBX21, FSTL4, CD3E, IL7, KCNN3, IQGAP3, NIPAL2, PFKFB3, MEGF8, TBC1D32, APH1B, OSTN, INKA2, PKIB, SYT12, OAS1, USP32, AUTS2, AMY1C, WDFY1, ZBTB17, MYPN, EFHC1, SETD3, SLC39A12, BMP8B, AICDA, LSG1, ASAH1, PPP3CA, COL28A1, RAB11A, FGF2, TG, SHLD2, CEP162, GAS7, CFAP20DC, RIN3, PDHX, ST3GAL5, KCNN4, TSPAN17, ENC1, PRR14L, RERE, PIP4K2A, MMP20, ZBTB38, ATF7IP, BMP8A, LRRK2, AMZ2, PPA2, SNX1, SNX8, CLDN23, GOLGB1, SLC35F3, ADAP1, SMYD4, MAP3K8, SHANK1, ST3GAL1, DOCK2, BCAS1, MAP3K4, GPR137B, ABHD17B, SIAH1, SLC12A8, WIPI2, NPY, TXNIP, KLHL10, FBXL2, SH3BP1, THAP3, GRAMD1B, ZNF33B, PNMA5, IRF4, SEC14L1, SUPV3L1, UPF2, PCDH9, HDAC4, ZNF208, UPF3B, MTMR9, VRK2, OGDH, TBL1XR1, CTIF, SGPP1, PRKD1, TP63, THEMIS2, EIF3E, SLC37A2, CTNNBL1, CEMIP2, ASAP3, DPF3, ZMIZ1, STOM, SAMD3, NSUN4, TLE3, MGAT3, PTPRS, EPM2A, DNAH8, PLEKHM2, DOK7, THOC2, RABGAP1, MDGA1, ELP6, TANGO6, OSBPL10, KYNU, ZNF683, AKAP13, DUSP10, MTHFD2, LITAF, MORN1, NCAPG2, MT1B, NCAPH, TMEM131, ADAM28, ZNF367, UPF3A, CYRIA, ZC3H4, SPRY2, GRIK4, MAPK1IP1L, SEC11A, TENM4, WASF3, U2SURP, TNIP2, SDCCAG8, ST6GALNAC4, TMEM273, GRB2, ZNF280D, SCPEP1, MNDA, PHACTR2, TBC1D1, TVP23A, TGFB2, BAALC, RPRD1B, ARHGAP25, CASP4, LYRM4, FPR3, FAM167A, KLK4, NPL, DRD3, MIPEP, SLC11A1, HIP1, TRAM2, BTN3A1, SMIM20, UGCG, ZEB2, NDUFS5, PTPRB, NUMBL, AP1G1, CACNA1I, NAP1L2, EXOC2, VPS13D, RGSL1, ATG16L1, UGT2B17, ROR2, ACTRT2, MPRIP, PTP4A3, LOXL2, C1orf115, FANCD2OS, SPATA13, DENND4A, CAPN7, PLCL1, PLCG1, TNFSF11, STMN2, TNFSF9, SCIMP, GFOD2, SLAMF6, TOX, SH3BP5L, INTS9, ITGAE, TEC, CERS6, ILRUN, EPRS1, MAD1L1, BMAL1, EBF1, TBC1D22B, CCL22, ARHGAP42, CBLB, PIEZO2, SYT1, ZFR2, LBH, SSPN, KLHL27, GINS3, MYH13, ZBTB20, SIX5, FGD6, LMX1B, CTR9, ATP9B, RBM5, TREM1, ZAP70, PNMA1, DAPP1, KRTAP5-11, NCBP3, MFAP5, SLAMF7
